Paper: PMC9813126
Gene lists read by software from the paper's tables and supplementary files (Rummagene). Names were converted to human gene symbols, whatever the organism studied; row order is not kept.

Column: 262_2022_Article_3215.nxml--Gene_of_interest
Caption: RNA was extracted by Trizol® reagent (category no. **1**)  List of qRT-PCR primersSLC16A1SLC16A3GFBP6PGC1αTFAMATP5F1ACOX IVCOX IICYTBND4ARG1CD206CD163TNFLDHAENO1HK2IL1βTLR4SHHβ-actin
Genes (16): TFAM TLR4 MT-CYB ENO1 ATP5F1A SHH PPARGC1A HK2 SLC16A3 TNF MT-ND4 CD163 LDHA MRC1 ARG1 SLC16A1
